Paper: PMC6165568
Gene lists read by software from the paper's tables and supplementary files (Rummagene). Names were converted to human gene symbols, whatever the organism studied; row order is not kept.

Column: sensors-18-03153.nxml--Dt
Caption: With respect to the time consumption (see **Table 4**)  Network parameters and time consumption (i.e., the average time of five runs)Total ParametersCAP1CAP2CNN1CNN2RFSVM
Genes (7): C9, C2, C6, C7, C5, C3, C4A

Column: sensors-18-03153.nxml--Unnamed_0
Caption: With respect to the time consumption (see **Table 4**)  Network parameters and time consumption (i.e., the average time of five runs)Total ParametersCAP1CAP2CNN1CNN2RFSVM
Genes (6): C6, C5, C4A, C3, C2, TEAD1
